Source: Rummagene, which extracts columns of genes from supplementary tables. Genes are given as human symbols even where the study used another organism, and not in the table's order.

Genes (5): PLAG1 IRS1 GAPDH IGF1R IGF2
Column: ijmm-45-03-0703.nxml--Gene
Caption: to the instructions of the ReverTra Ace qPCR RT kit (Toyobo Life Science). Primers (**Table III**)  Primer sequences for reverse transcription-quantitative PCRPLAG1ReverseIGF2Reverse CIGF1RReverse CCIRS1GAPDH

Paper: PMC7015041
